Paper: PMC7803393
Gene lists read by software from the paper's tables and supplementary files (Rummagene). Names were converted to human gene symbols, whatever the organism studied; row order is not kept.

Column: MI2021-9501478.nxml--Parameter
Genes (5): TIMP1 MMP9 MMP2 MMP8 IL1B
